Paper: PMC6123533
Source: Rummagene, which extracts columns of genes from supplementary tables. Genes are given as human symbols even where the study used another organism, and not in the table's order.

Column: fgene-09-00345.nxml--Gene_symbol
Caption: Table **1**  Human hematopoietic stem cells and hematopoiesis RT2 profilerTM PCR array showing the significant variation in mRNA expression by shTERC iPSC-derived colony forming units compared to scrambled controlCell surface/cell lineage markersCD14CD86PECAM1CD164SFXN1CCR1KITCD1DCD44CD34CD80CD8ACD2CD3DCD4Cytokines and growth factorsCSF2FLT3LGKITLGCSF1VEGFAIL6STIL10IL31RAIL25IL11IL12BIL2IL20Cell cycle regulatorsNOTCH2STAT1JAG2Blood cell activationTLR3TLR4HDAC7HDAC5HDAC4HDAC9Cell differentiationSPP1PF4BLNKTAL1NCOA6MAP4K1CHST15SOCS5Hematopoiesis regulatorsDLL1MMP9FUT10TRIM10LMO2ASH2LSTIM2Signaling moleculesFZD1STAT3JAG1PTPRCAPCNOTCH4Transcription factors and regulatorsGATA2CEBPEGATA1CEBPGETS1CBFBVAV1RBPJETV6NOTCH1RUNX1LEF1
Genes (70): GATA2, KITLG, DLL1, GATA1, ETS1, PTPRC, CHST15, CD34, HDAC7, JAG1, CD164, RUNX1, NOTCH2, SOCS5, NOTCH4, ETV6, NCOA6, IL11, TAL1, IL31RA, BLNK, CD80, MMP9, LEF1, RBPJ, IL25, CD8A, CD2, CSF1, SPP1, PF4, ASH2L, TLR4, SFXN1, CD86, CD1D, MAP4K1, STAT1, STAT3, HDAC5, VAV1, FLT3LG, LMO2, IL2, HDAC9, NOTCH1, IL12B, HDAC4, CEBPG, TRIM10, CCR1, IL10, CD3D, TLR3, CD44, IL20, CD4, CEBPE, JAG2, CD14, CBFB, IL6ST, POFUT3, CSF2, PECAM1, KIT, FZD1, STIM2, VEGFA, APC
